Gene lists read by software from the paper's tables and supplementary files (Rummagene). Names were converted to human gene symbols, whatever the organism studied; row order is not kept.

Genes (10): CDC7 CHAF1B FANCD2 GAS2L3 HOOK1 KIF23 MCEE NEK2 PPM1L TMEM150C
Column: main.nxml-Table_1-Mutated_genes_in_the_45-gene_signature

Genes (24): ALDH5A1 AURKA BMP1 CDC7 CDCA7 CHAF1B DIAPH3 DTL EXO1 FANCD2 FANCI GAS2L3 HELLS IQGAP3 KIF23 KIF2C KNTC1 NEK2 PHACTR2 POLD1 POLQ RECQL4 RFC5 RRM2
Column: mmc2.xlsx-Table_S7-Supplementary_Table_S7_All_significant_protein-protein_interactions_in_the_45-gene_signature

Genes (23): CDC7 CDCA7 CHAF1B DIAPH3 DTL EXO1 FANCD2 FANCI GAS2L3 HELLS IQGAP3 KIF23 KIF2C KNTC1 MCEE NEK2 POLD1 POLQ RECQL4 RFC5 RRM2 TACC3 TMEM150C
Column: mmc2.xlsx-Table_S7-Unnamed_1

Genes (14): AURKA CDC7 DPYD DTL EXO1 FANCD2 FANCI HELLS NEK2 POLD1 RECQL4 RFC5 RRM2 TACC3
Column: mmc2.xlsx-Table_S9-Supplementary_Table_S9_All_significant_protein-protein_interactions_in_the_45-gene_signature_that_involved_TP53

Paper: PMC11260375
